Source: Rummagene, which extracts columns of genes from supplementary tables. Genes are given as human symbols even where the study used another organism, and not in the table's order.

Genes (6): CD82, CRYBG1, DENND2B, MMP11, SDCBP, ST7
Column: Table_1.XLSX-List1-Unnamed_2
Caption: study were deposited in GenBank under the accession numbers (MT039538-99, MT042786-824; for details see **Supplementary Material 1**)  Comparison of barcoding and phylogenetic results on Blastocystis subtypes  Click here for additional data file

Genes (7): CD82, CRYBG1, DENND2B, MMP11, SDCBP, ST14, ST7
Column: Table_1.XLSX-List1-Unnamed_4

Genes (5): CD82, CRYBG1, DENND2B, MMP11, SDCBP
Column: fcimb-10-544335.nxml--ST
Caption: We detected a number of different Blastocystis subtype alleles in our sample set (**Table 4**)  Intra-subtype variability of detected Blastocystis subtypes according to hostST1ST2ST3ST4ST5ST6

Paper: PMC7573152
